Paper: PMC13556196
Source: Rummagene, which extracts columns of genes from supplementary tables. Genes are given as human symbols even where the study used another organism, and not in the table's order.

Column: v1.xml-TABLE_1-Gene_names
Genes (10): HSPA5 HSPA8 HSP90AB1 CALML5 YWHAE SUMO2 PHB2 HSPA1B ARF3 HSPA9
